Paper: PMC12010622
Source: Rummagene, which extracts columns of genes from supplementary tables. Genes are given as human symbols even where the study used another organism, and not in the table's order.

Column: 13287_2025_Article_4325.nxml-Table_1-Gene
Genes (17): AFP, CD34, CD44, CXCR4, GAPDH, GATA2, GATA6, ITGB1, KLF4, MYC, NANOG, NT5E, POU5F1, SMN1, SOX2, THY1, UBE3B

Column: 13287_2025_4325_MOESM7_ESM.xlsx-Up_regulated_genes_IPSCs-MSCs-Symbol
Genes (534): AAK1, ABL2, ABLIM1, ACAT2, ACLY, ACTA1, ACTN1, ACTR2, ACTR3, ADAM19, ADAMTS12, ADAMTS15, ADAMTS9, ADARB1, ADD1, ADPGK, AFAP1L2, AFDN, AFF1, AFF3, AFF4, AGO1, AGPS, AHRR, AJUBA, AKT3, ALDH1L2, ANKFY1, ANKRD27, ANKRD52, ANO8, ANXA6, AP4E1, APMAP, ARB2A, ARC, ARHGAP18, ARHGAP31, ARHGAP42, ARHGEF17, ARL5B, ARMCX3, ARNT, ARRB1, ASAP1, ASPM, ASXL2, ATE1, ATF6, ATM, ATP2C1, ATP7A, ATP7B, ATXN1L, B4GALT5, BACH1, BAZ2A, BCL2L13, BCL9L, BICD1, BMP3, BRCC3, BSDC1, CACNA1B, CACNA2D1, CALCRL, CAMSAP2, CAP1, CBL, CCDC50, CCDC85C, CCNT1, CCT6A, CD99L2, CDC42EP3, CDC73, CDH6, CDK14, CDK6, CELF1, CEP170B, CERK, CFLAR, CHD3, CHM, CHN1, CIC, CKB, CLASP1, CLEC16A, CLTC, CMTR2, CNNM2, CPE, CPLX2, CPT1A, CRAMP1, CRIM1, CRYAB, CSPG4, CTNNA1, CTNND1, CUL5, CYP20A1, CYP51A1, DAG1, DARS2, DCC, DDI2, DDR2, DENND1A, DES, DHCR24, DHX15, DIAPH2, DIP2B, DIS3L2, DLAT, DMRTA2, DNAAF9, DNMT3A, DOCK1, DUSP19, DYNC1LI1, EAF1, EBF2, EDA, EDN1, EEF1A2, EEF2K, EFCAB14, EFNB2, EFR3A, EIF4A2, EIF4EBP2, EIF4G3, ELFN2, ELOVL6, EMC1, ENAH, ENC1, ENTPD3, EP400, EPB41L3, EPG5, EPN2, ERC1, ERLIN1, ERO1A, ETS1, EXOC2, EXOC4, EXOC6B, EXOC8, EYA3, FABP3, FADS1, FAM120C, FAM199X, FAM221A, FARP2, FASN, FDFT1, FERMT2, FGF13, FGFR3, FKBP4, FLNB, FLNC, FNDC3B, FNIP2, FOXJ2, GALNT1, GDF11, GEM, GEMIN5, GFM2, GFPT1, GLYR1, GNAQ, GNB1L, GNB4, GOLGA3, GPR107, GREM1, GREM2, GRIA3, GTF3C3, GTF3C4, GUCY1B1, GZF1, H1-2, HACD3, HAND1, HCN2, HDAC9, HIF1AN, HLTF, HMGCR, HMGCS1, HOOK3, HS6ST2, HSP90B1, HSPA4L, HTR1B, HTR2B, HYCC2, ID4, IDE, IGF2BP1, IL13RA1, INPP4B, INPP5A, INSIG2, INTS3, INTS8, INVS, IPO7, IPO8, IQGAP1, IRAG1, IRGQ, ITGA4, ITGA6, ITGA9, ITGAV, ITGB1, ITPRID2, ITPRIPL2, IVNS1ABP, JAG1, JAG2, JAM3, JAZF1, KANK4, KATNIP, KBTBD6, KCNAB1, KCNQ5, KCTD12, KCTD20, KDM1B, KIAA0232, KIAA0319L, KIDINS220, KIF13A, KIF1A, KIF5B, KLF7, KLHL29, KPNA4, KPNA6, KRAS, L1CAM, LDLR, LGI1, LGR4, LIN7A, LIPG, LMAN2, LMO7, LPP, LRATD2, LRP11, LRRC58, LY6E, MAN2A2, MAPK1, MAPRE2, MARCHF7, MCU, MDC1, MDGA2, MED12, MED13L, MEGF8, METRN, MGAT3, MGAT5, MIB1, MICAL2, MICAL3, MINDY2, MKLN1, MKX, MLLT3, MMP12, MMP3, MOB1A, MPDZ, MPHOSPH9, MPP7, MSH3, MSMO1, MTCL1, MTCL2, MTFR1, MTPN, MYH10, MYO10, MYO18A, MYO1C, MYO5A, MYO9B, MYOZ2, NAA25, NAV3, NBEAL1, NCKAP1, NDNF, NDRG1, NDST1, NDUFS1, NEDD1, NEDD4, NEFL, NEFM, NEK9, NEURL1B, NFAT5, NIN, NOL9, NPR3, NPTX2, NR4A3, NRIP1, NTN1, OGDH, OPA1, ORC2, OXCT1, PACSIN2, PAK1, PAK2, PALM2AKAP2, PANK3, PARVA, PBRM1, PCDH1, PCGF5, PDCD6IP, PDE3A, PDGFB, PDIA4, PDPK1, PEAK1, PEX11A, PGAP1, PHF19, PHLDB2, PHLPP2, PICALM, PIK3C2A, PIM1, PITRM1, PITX2, PLA2G3, PLA2G7, PLOD2, PLXNA2, PRAG1, PRDM11, PRELID3B, PREPL, PRKAR2A, PRKCE, PRKCI, PRKD3, PRKG1, PTBP3, PTPRG, PTPRN, PXDNL, QKI, RAB23, RAB3D, RAB3GAP2, RAB5B, RAB6B, RAD54L2, RALGAPA1, RAPGEF4, RAPGEF5, RASA1, RC3H2, RELCH, RESF1, RGP1, RHOB, RLIM, RNF141, RNF157, RNF19A, RNF38, RO60, ROCK2, RPS6KA2, RREB1, RTL6, SACS, SAMD11, SAMD4A, SAR1B, SBF2, SCOC, SDC3, SEC23A, SEC23B, SEC31A, SEMA3C, SEPTIN11, SETD7, SGCD, SH3PXD2A, SH3RF1, SHANK1, SHC1, SHROOM4, SIK2, SIRT1, SLC12A6, SLC1A4, SLC25A23, SLC25A36, SLC26A2, SLC2A13, SLC2A4, SLC2A6, SLC39A6, SLC40A1, SLC6A17, SLC7A11, SLC8A1, SMARCA1, SMARCC1, SMC1A, SNTB1, SNX12, SNX13, SNX19, SNX30, SOCS5, SORBS2, SPRY4, SPTBN1, SPTLC3, SQLE, SSH2, ST6GALNAC5, STARD13, STARD7, STX17, STXBP5, SUSD2, SYNPO, SYTL2, TAOK1, TBC1D16, TBC1D4, TBC1D5, TBX20, TCAF1, TEAD1, TEAD4, TET2, TET3, TFRC, TGFB2, TMED8, TMOD3, TMTC3, TNFRSF11B, TNPO2, TOR1AIP2, TOX3, TRAM2, TRERF1, TRPC6, TSC1, TSC22D2, TSLIG2, TSPYL4, TULP3, TULP4, UACA, UBA6, UBASH3B, UBE3C, UBE4B, UBQLN1, UBQLN2, UBR1, UEVLD, UGGT1, UHMK1, UHRF2, UPF1, USO1, USP45, USP53, UTRN, VAMP7, VANGL1, VCL, VCPIP1, VGLL3, VPS13D, VPS35L, WIPF1, WNK1, WNK3, XPR1, XRN1, YAP1, ZBTB25, ZBTB33, ZBTB38, ZBTB40, ZBTB41, ZBTB43, ZBTB6, ZC3HAV1, ZDHHC20, ZEB2, ZFP90, ZFYVE16, ZMIZ1, ZNF445, ZNF512B, ZNF516, ZNF518B, ZNF609, ZNF664, ZNF697

Column: 13287_2025_4325_MOESM7_ESM.xlsx-Down_regulated_genes_IPSCs-MSCs-Symbol
Genes (488): ABCC5, ABCG1, ACSS3, ADCY7, ADGRG6, ADGRV1, AGER, AHCYL1, AKAP6, ALDH1A1, ALDH3A1, ALKBH3, ANGPT1, ANKRD12, ANKRD6, ANPEP, ANTXR1, AP1M2, AQP3, ARFIP2, ARGLU1, ARHGEF15, ARHGEF3, ARSA, ASPN, ASRGL1, ASS1, ATG101, B4GALNT3, B4GALT6, BASP1, BATF2, BBC3, BEND5, BHLHE40, BMP1, BMPR1B, BOC, BTG1, BTG3, C1QTNF1, C1S, C1orf35, CA11, CA12, CACNA1G, CACNA2D3, CADM4, CAMK2N1, CAMKV, CAMSAP3, CAPN6, CASR, CCAR1, CCDC8, CCL5, CD47, CD82, CDC42EP5, CDHR4, CEBPB, CEBPD, CECR2, CHPF2, CHRNA3, CHRNB4, CIRBP, CIRSR, CITED1, CLDN1, CLIC5, CLK1, CLYBL, CMPK2, CMTR1, CNFN, CNP, COL11A1, COL16A1, COL24A1, COL9A2, CPXM1, CRISPLD1, CSRP2, CTF1, CTHRC1, CTSH, CTSK, CTSO, CTU2, CXADR, CXCL10, CXCL16, CXCL6, CXCL8, CYB5R2, CYS1, CYTH1, DAPP1, DDX60, DESI1, DHRS9, DHX58, DLG3, DLL1, DNAJC12, DNMT3B, DRAM1, DSG2, DTWD1, DTX3L, DUS1L, DUSP1, ECHDC1, ECM2, EDNRA, EIF5B, ELF3, ELK3, EMB, ENPP2, ENTREP1, ENY2, EPCAM, EPHB6, EPSTI1, ERBB3, ERICH2, ESF1, ESRP1, ETV4, EVA1A, FAM133B, FAM20A, FAM229A, FAP, FBLN1, FBLN5, FBN2, FBP1, FEZF2, FGL2, FKBP11, FKBP9, FOS, FOSB, FZD2, GALNT3, GAP43, GBP1, GBP6, GFPT2, GFRA1, GLI3, GLI4, GLIPR1, GLT8D2, GNG11, GPCPD1, GPRC5C, GPX2, GPX3, GRB14, GSTM3, GTPBP2, H1-10, H6PD, HACD1, HACD4, HAPLN1, HELLS, HERC5, HERC6, HES1, HES6, HHIP, HHIPL2, HIC1, HID1, HINT2, HIPK1, HM13, HMGN3, HMOX1, HNF4G, HNRNPAB, HOXD9, HPCAL1, HYI, IDUA, IFI35, IFI44, IFI44L, IFI6, IFIH1, IFIT1, IFIT2, IFIT3, IFIT5, IFNAR2, IFNGR1, IGFBP6, IL18BP, ILDR1, INSM1, IRF1, IRF2BP2, IRF7, IRF9, IRX3, ISG15, ISG20, ISLR, ITGB4, ITPKA, JAK2, JUND, KAZALD1, KIF21A, KIF5C, KIFC3, KLC3, KLF2, KLF3, KLHDC3, KRT10, KRT16, KRT17, KRT18, KRT7, KRT77, LCAT, LEF1, LGALS3BP, LHX2, LIF, LOXL1, LOXL3, LPAR1, LRFN1, LRIG1, LRRC17, LRRC8B, LUC7L3, LUM, LXN, MACROD1, MAFG, MAFK, MAL2, MAP1B, MDK, MEGF10, MEOX1, MFAP2, MFAP4, MMP28, MOV10, MT-ATP6, MT-CO2, MTDH, MX1, MYC, MYLIP, NBL1, NELL2, NENF, NFKBIA, NGEF, NNAT, NOAZFP, NOP53, NPTX1, NSRP1, NUCKS1, NUP210, NUPR1, OAF, OAS1, OAS2, OAS3, OASL, OLFML1, OLFML3, OPTN, ORAI2, OSR2, OTOA, PABPN1, PAMR1, PANX1, PAQR5, PARP12, PARP14, PARP9, PCGF2, PCGF6, PCSK1N, PDGFRL, PDIA5, PDZK1IP1, PEX5, PHEX, PHKG2, PHLDA2, PHLDB3, PLA2G12A, PLEKHO1, PLK2, PLPP2, PML, PNISR, POU2F2, PPIG, PPP1R14B, PPP1R15A, PRDM1, PRR5L, PRR7, PRRX2, PSD, PSME1, PSME2, PSMG3, PTGR1, PTK7, PXDC1, RAB27A, RASD1, RASGEF1B, RBM25, RBM3, RBMS1, RBP1, RBPJL, REC8, RELB, RET, RFTN2, RGS11, RGS2, RIGI, RIMOC1, RNASEH2B, RND1, RND2, RNF128, RNF150, RNF19B, RPP38, RRAD, RRAGD, RSAD2, RTF1, RUNX3, RUSC1, RWDD1, S100A13, S100A14, S100A16, S100A2, SACK1B, SALL3, SAMD14, SAP30, SAT1, SCARA5, SCARB2, SCARF2, SCG5, SCUBE2, SEC62, SEL1L3, SEMA6A, SERPINB5, SERPING1, SESN2, SESTD1, SH3BP5, SH3GL3, SH3KBP1, SHFL, SHISA3, SIX4, SLC16A5, SLC17A8, SLC22A17, SLC22A23, SLC25A28, SLC25A38, SLC29A1, SLC29A4, SLC2A12, SLC35F1, SLC38A5, SLC39A14, SLC3A2, SLC6A9, SMOX, SMPD2, SNX18, SOAT2, SOSTDC1, SOX2, SOX4, SPACDR, SPARCL1, SPON2, SPTB, SRPX2, SRSF5, SSBP2, ST6GALNAC2, STAMBPL1, STAT1, STAT2, STMN2, SVEP1, SYCE1L, SYNGR1, TAPBPL, TARBP1, TBX2, TCEA2, TCF3, TCF7L2, TDRD7, TFAP2B, TICAM2, TIMM29, TMEM100, TMEM121, TMEM131L, TMEM154, TMEM35B, TMEM50A, TNFAIP6, TNFRSF1B, TNFSF10, TNFSF11, TNIP2, TNMD, TP53INP1, TP53RK, TPD52, TRABD2A, TREX1, TRIM14, TRIM21, TRIM29, TRIP6, TSPAN13, TSPAN33, TSR3, TSSK4, TWIST2, TXNDC11, TXNIP, TXNRD3, UBA7, UBALD2, UBB, UBE2L6, UBE2Z, UBTD1, UBXN1, UCHL1, UNC93B1, UPK1B, USP44, USP54, VMP1, VPS51, WNT11, WNT5B, WNT7B, ZBTB7A, ZC3H12A, ZDHHC9, ZFP36L1, ZFP36L2, ZNF219, ZNF513, ZNF703, ZNF740, ZNF771, ZNRF1, ZNRF2
